Gene lists read by software from the paper's tables and supplementary files (Rummagene). Names were converted to human gene symbols, whatever the organism studied; row order is not kept.

Genes (15): ADAM10 EP300 PPARG FOS PSEN2 TLE1 FZD7 CCND1 CTNNB1 JAG2 RUNX1 RPLP0 JAG1 CDKN1A HDAC1
Column: PD2021-6676709.nxml--Gene_symbol
Caption: and 21 days was examined using a scatter plot (Figure 6(c)). Figure 6(d) and **Table 2**  Notch pathway qPCR results during DA neuronal differentiationNCSTNNEURLNR4A2PAX5PPARGPSEN2SMOTLE1WISP1WNT11B2MFOSL1HES1SNW1RPLP0

Genes (15): NEURL1 NCSTN FOSL1 WNT11 RPLP0 HES1 NR4A2 CCN4 TLE1 PPARG PSEN2 SMO SNW1 PAX5 B2M
Column: PD2021-6676709.nxml--Gene_symbol_1

Paper: PMC8349261
